Paper: PMC11602805
Gene lists read by software from the paper's tables and supplementary files (Rummagene). Names were converted to human gene symbols, whatever the organism studied; row order is not kept.

Column: 13258_2024_1550_MOESM2_ESM.xlsx-Table_S9-Unnamed_1
Genes (115): A1CF, AADACL3, ABCG5, ABCG8, ABO, ACSM2A, ADAMTS1, ADD2, AGBL4, ALB, ALDH1A1, ALX4, ANKRD24, APLNR, APOA1, APOH, APOM, AQP7, ASGR2, BANK1, BRS3, C1orf74, C20orf204, CCR6, CD2, CD40LG, CFH, CHI3L2, CLCN4, CNTN6, CORO2B, CPA6, CYP3A7, CYP3A7-CYP3A51P, CYP4F3, DENND5B, ERAS, FCER2, FCGR2B, FCRL2, FCRL5, FLG2, FNDC4, FXYD7, GIMAP7, GLDN, GNG7, GPR75, GRIK4, HLA-DMB, HLA-DRA, HLA-DRB1, HLA-DRB5, HNMT, HOXB13, HSD17B14, HTR4, IDH1, IKZF3, IL20, IL5, IRF4, ITGA6, ITIH2, KLHL32, KRT72, KRT82, KRTAP9-9, LBX2, LCE2A, LHFPL4, MAGEE1, MMACHC, MMP11, MPPED1, MS4A1, NBPF15, OR2AE1, OR3A1, OTC, OXCT2, PLA2G2D, PLEKHG7, PNOC, POU2AF1, PPP1R2C, PRKCQ, ROS1, SCN3A, SERPINA10, SH2B2, SLC10A6, SLC17A1, SLC22A9, SLC9C1, SLCO1B3, SMLR1, SPACA3, SPI1, SPINK6, STK33, SYNPR, TNFRSF13C, TNFRSF17, TRIM40, TRPC3, TSPAN33, UCHL1, UGT2A3, VIPR1, WDFY4, YPEL4, ZFR2, ZNF488, ZPBP2

Column: 13258_2024_1550_MOESM2_ESM.xlsx-Table_S10-Unnamed_1
Genes (193): A1CF, ABCG5, ABCG8, ACSM2A, ACSM2B, ACTL6B, ADAMDEC1, ADD2, ADH4, ADH6, AFF3, AFM, AFP, AGBL4, AGXT, ALB, AMBP, AMPD1, ANGPTL8, ANKRD24, ANKS4B, APOA1, APOB, APOC3, APOH, ARG1, ASGR1, ASGR2, AZGP1, BCL2L15, BTLA, C8A, C8B, CACNA1H, CACNA2D4, CCL16, CCR6, CD180, CD2, CD247, CD80, CD86, CD8A, CHST13, CLEC17A, COL19A1, COMP, CPN1, CREB3L3, CUZD1, CWH43, CXCR6, CYP2D6, CYP8B1, DCC, DNTT, F11, F7, FABP1, FAM25G, FCER2, FCGR2B, FCRL1, FCRL2, FCRL3, FCRL5, FGA, FGD2, FLG, GH1, GJB1, GLYATL1B, GPR25, GRAP, GZMA, GZMK, HLA-DQA1, HLA-DQB1, HLA-DRA, HLA-DRB5, HNF1A, HP, HPN, HPR, HTR3A, HTR4, ICOS, IFNB1, IKZF3, IL20, IRF4, IRF5, ITIH3, ITK, KALRN, KCNAB1, KHDRBS2, KLB, KLHL32, KNG1, KRTAP9-9, LCE1F, LCE2A, LY86, MAGEE1, MARCO, MEF2C, MMD2, MOGAT3, MS4A1, NAV3, NEU4, NEUROG3, NLRP4, NPIPB6, NR1H4, NR1I3, NSG2, OOEP, OR2T2, OR52N4, ORM2, OXCT2, PAQR6, PEBP4, PLA2G12B, PLA2G2D, PLEKHG1, PON3, PPP1R2C, PRODH2, PVRIG, RBP4, RBP5, RIPPLY1, RIPPLY2, SAA4, SBSN, SCGB1D2, SCIMP, SCN3A, SELENOP, SELP, SERPINA10, SERPINA4, SERPINA5, SERPINB12, SERPINF2, SFTPB, SIGLEC6, SLC10A1, SLC10A5, SLC13A5, SLC17A1, SLC22A7, SLC22A9, SLC28A1, SLC38A3, SLC6A7, SLC9C1, SLCO1A2, SMLR1, SPACA3, SPEG, SPINK8, SPMIP7, STAC2, SULT2A1, SYT4, TAL2, TAT, TCL1A, TFPI, THEM5, TLR10, TM4SF5, TNFRSF13C, TNFRSF17, TXNRD3, UGT2A3, UGT2B10, UGT2B17, UNC5CL, UNC79, UNC93A, UPB1, UROC1, VN1R1, WDFY4, XKR7, ZAP70, ZNF98, ZPBP2
